Paper: PMC4765529
Gene lists read by software from the paper's tables and supplementary files (Rummagene). Names were converted to human gene symbols, whatever the organism studied; row order is not kept.

Column: CG-16-419.nxml--Gene
Caption: **1**  Overview of gene targeted DNA methylation studies in osteoarthritic articular cartilageCOL9GDF5DIO2IL1βMMP13iNOSSOX9ADAMTS4MMP3MMP9
Genes (7): ADAMTS4, DIO2, GDF5, MMP13, MMP3, MMP9, SOX9
